Gene lists read by software from the paper's tables and supplementary files (Rummagene). Names were converted to human gene symbols, whatever the organism studied; row order is not kept.

Genes (1879): ZFAT ESRRG FCGBP HDAC10 NICN1 HPS1 SFXN4 EPB41L2 MPDZ AMT RFTN1 MYCBP2 FAM149A SLC4A1 RGS16 CYSLTR2 HEXIM1 BICRAL SALL2 CLPP ARHGAP30 METTL27 PLEKHM1 LAMB2 TMEM116 FTCD SMTNL2 PAX2 FRMD4B BIRC7 DNER NPRL2 PLCL1 MOV10 IL12RB1 ADPRH MRPS26 TRAF3IP3 SNX30 LRRC45 ZNF467 RASA4B LURAP1 PNPLA6 CSRNP3 RBM23 OSBPL9 CYP4F2 TNFSF12 SLC25A6 PLCD1 COPG2 R3HDM2 THRB FIGN TMEM207 ARMC7 ALDH1B1 GIMAP6 FBXL15 KNG1 IL13 MINDY1 DHRS9 DCX NPR2 PDZD2 ALS2 SLC60A1 SCD NINJ1 MLLT3 ADAM22 LTF HOGA1 CPXM2 NAP1L3 VCAM1 PROM1 PPP1R1A FOXO4 MAGED1 SLC17A1 ARHGEF18 PGAP2 DNPH1 NUDT17 KANK4 P4HTM SFXN1 RGL2 GTF2IRD1 ARHGAP27 TNF FHOD3 KLHDC9 ORMDL3 ENPP4 CIITA TENT5C HOXD9 KMT2C GLDN EPDR1 RASGRP3 CPEB3 RASSF2 SLC4A11 DLEC1 SLC7A8 NRG4 SIM1 CCKAR CCR5 MAGI3 PEX10 GAS6 ASPH SLA2 DECR2 PTP4A3 INSR DCAF11 TBL1X TERB2 LYPD6 PIK3C2G MAD2L2 ZSWIM5 HOMER1 GPRASP2 BLTP1 CLDN19 PRELP CD79B DGAT1 ARHGAP24 SFRP1 LAMB3 HOXA9 FUNDC1 PHF1 HERC5 S100A13 CPLX1 ACOT11 BTBD19 MCCC2 SEMA4A JCHAIN CMTM7 KLHDC7A JAM2 FAM221A PNPLA7 MYH7B ARHGDIB C3 SCFD2 PTPRU COL4A3 NDE1 TBX21 EVPL IDH1 LYPD1 CBFA2T2 RNF212B SLC19A1 TBC1D9 NME4 CDKL2 ASPSCR1 MEF2A FLVCR2 ACSS2 ANKMY1 NKD2 BCAS3 IRF7 MERTK UBE2L6 PRPF40B ZNF704 ADCY6 CFAP58 WNK1 MARCKS TCFL5 GRK3 EHBP1L1 ZBTB43 RSAD2 LMX1B KCTD7 RIPOR2 ALDH1L1 MAN2C1 PACSIN2 TOMM34 IFT122 SSH1 BBS12 ZMYND12 FGFR4 APOF STARD10 JARID2 EVC GJB7 TSC2 IFT172 OLR1 MEGF8 ABHD8 RNPC3 CCDC57 SARM1 CCDC82 ENTREP1 RGS14 LARGE2 SYNE1 DNAH10 CENPM PTGFR ASMTL METTL24 SMLR1 SERPINI1 SLC52A3 KCNJ2 CITED4 FBXO39 HEYL IGDCC4 NUP210 MSH2 CXXC4 EDN2 CNKSR3 CLEC2D FUT1 ACSF2 CPN1 PDK2 ZNF239 RAD51B ZBED3 SEPTIN4 TIPE1 KIF1A ADD2 MTTP ZNF385C DHTKD1 HVCN1 CMTM5 PARP8 FGD3 HAUS5 ARRB1 EXOC2 PAK3 IFIH1 ACOX3 AKR1A1 RHOBTB1 GP2 LPCAT2 CRTC1 PCNX4 PLXND1 PPFIA3 PML HEXD RGS9BP HAAO FUT2 COQ8A PLEKHH2 CNNM2 MVB12B CMPK2 NUDT11 SYNE4 PLA2R1 SYT9 PRRC2B ETV5 CEND1 NR1I3 SLC30A3 PRR35 C1QTNF4 ILDR2 MPST DDHD2 TMC8 ZNFX1 RNF208 TRMT9B C1S ISG15 KRABD3 DOCK11 NFKBIA TMEM37 INMT CD34 FAM3B DNM1 XCL1 SHANK3 EIF4B MZB1 PLXNA4 HK3 ROGDI HOXD3 ARVCF GNAQ EGFL6 CLDN8 SLC9A3 PHF21A CCDC22 PARP14 ZC3H3 ACOXL FASN FAAH FABP5 WRAP73 MAL PIK3CD MXRA8 FXYD6 EML2 ATP13A2 MBP FRMD4A RAB17 HOXA5 MAGI1 PDILT RAB11FIP3 IGF2R PRKAG2 HIVEP2 ANKRD53 MAP2K6 CD37 TNFAIP2 BACE1 SLC38A12 SFRP4 GATA5 ANKRD44 PPM1M DZANK1 SIDT1 ZNF516 TRPS1 C4BPA ICAM3 BCOR ABCA2 C8B LPIN1 NPHS1 DTNA HCN3 UAP1L1 BMP4 SFMBT2 DGAT2 EXD3 RAB3C LY6E SEPTIN6 EGFLAM DMTN STK4 SLC44A3 GPR158 LNX1 IRF8 ASAH1 C1QTNF7 ARAP3 PLPP5 DEF8 TSPAN4 ADGRG5 CATSPERG UNC119 DIXDC1 PAQR8 CCDC28B FBXO10 RAB29 RHBG ABO IPCEF1 SCLY HRH2 CCL16 ASL PTPN23 HIP1 KCNJ3 SOCS1 RTP4 CALM3 VPS37D MCF2L2 GRIK5 GASK1B DENND6B TXLNB FMN1 CXCL2 ERAP2 MYBPC2 TRAF4 TMEM266 USP11 MALT1 SYP NOX4 CTSW DBT ST8SIA1 PNISR IGFBP3 PLAGL2 GAREM1 PBLD SARDH ATP8B2 ITPKB DUSP7 STARD4 AIF1 WDR76 ANXA6 KLHL3 PITRM1 ATP8A1 RFX6 ACER2 TFEB CAND2 LHPP TFEC CRTAP TSPAN11 CHRNA4 ELMO2 ST3GAL2 NRAP ALAD MYCBPAP TELO2 CCL28 SIX4 STARD9 CROCC PDZD7 MAML3 CBX7 TJAP1 HS6ST3 BORCS7 EBF1 ADGB TLDC2 ZNF512B EFCAB3 RAPGEF4 ADAR PARP12 IGF2BP3 PGC HECW1 PDE3B WAS AQP6 ZNF385D PIGQ GCSAM ANTXR1 PLXDC2 FMNL1 NHERF4 BIN2 OSR2 GRAMD1C PCLO PLEKHD1 GNPTAB HSD11B2 OBSCN COBLL1 SLC2A10 SNX27 PELI2 B4GALT3 SLC29A1 LRATD1 HOXA6 ERMP1 COL4A6 MAP4K2 DACT1 IGFBP5 MLIP SELENBP1 DTX3 CTNND1 USP24 DNM3 CDKN1C EPSTI1 DNAI3 IFT80 TMEM134 SCUBE1 PARP1 NXPH4 KLHL17 CLCN6 NBEAL2 TRPV4 LIG1 GHDC CD3E PCED1A RASAL3 TSNARE1 PRIM2 ZGRF1 NCOA1 PIEZO2 PLEKHA4 CLIP3 CCL8 PPM1K PIP5K1C ARL4D CIMAP3 LY9 SRSF5 VWA3B MSRB3 WDFY2 VWA2 TMC6 IRF9 RGS11 SHROOM2 C1QA ARHGEF10 SOCS2 IFI44L CLEC14A POU2F2 SCRIB SORL1 SLC38A11 ADAMTS10 PLS3 RYR2 NDRG2 TTLL3 ANXA9 RTN4RL1 FAM53A MSH5 MPV17L SLC12A9 PPARGC1A ZC3H6 ARID1A VPS8 DCT TPCN1 GRHL2 ANAPC2 RABGAP1L TRPC5 SLC26A7 MAP7D2 ATP6V1B1 NMNAT2 VEPH1 ADD3 PAMR1 GDPD2 ATP6V0A4 TLN2 GHR IRF4 PKLR DOK2 LRRC3B MOAP1 PDE4C ENTPD8 PSMB8 WDR90 IGHMBP2 PTPN13 TNRC6C CD52 PLEKHA6 KAZN MPV17 NOTCH3 ATP6V1G3 NFYC MED12 PDZRN3 P2RX5 CLSTN1 NACA BBS1 ETNPPL ACBD4 GAS2L2 ABCC10 NRG1 CDK19 BCAM PPP1R3C KLC4 UNC5C STRIP2 SUOX RECQL5 SPATC1 TRIM14 DCUN1D2 XYLB RAB11FIP5 IGFN1 NRK ISLR TSC1 PDE6D CLK1 TNFSF10 SLC5A11 EPB41L4A TMEM35B EPS15L1 SLC4A8 ATXN7L2 JDP2 GIMAP7 TMEM139 WNT7B FBXO40 TRIM50 EFEMP2 COL4A5 SIPA1L3 MTMR4 MYBPHL DDAH2 SORBS3 MAPK4 IFI35 ABCA4 SLC13A4 PPT1 RNF144B PSD DMP1 PLCB2 DBP GIMAP8 PXMP4 AGRN LRRC75A CMBL LGALS3BP ADAMTSL1 SEMA3G LIMD2 PHYHD1 MMP11 SLC5A9 TARS3 FXYD7 KPNA5 ADAMTSL3 AKAP7 PTDSS2 TMEM156 ERI3 MINDY4 GLS2 RNF125 GSAP SLC44A2 THRA DAO ARNT2 ACAD10 FGF9 LTB ZNF827 XRRA1 EXOC7 CARF FRYL DOCK8 KCNMA1 AKR1E2 WDR6 CCDC141 CAMK1G MYRF SLC27A1 ZSWIM3 PSAT1 APBB2 EVC2 ABHD14B B3GALT2 TFRC KLHL14 KIF12 ABCA5 NELFCD IFT46 BIRC3 GPR174 PSMB10 MAML2 NTN3 KCP FRMD1 HIC2 TMEM106A TRIM2 MAST3 CELSR2 BCO2 PGM5 PBXIP1 ATXN7 ST3GAL5 PTOV1 PARD3B IL3RA SLC16A5 TAS1R3 CD1D PRKDC CYP4V2 GANC NCOA7 IGSF9 NR2F6 PPEF2 POLR2A IQCE CLMP FDFT1 GPRC6A DHRS3 LRCH4 CLDN14 ATP6V0D2 EHD3 PRELID2 PPA2 ATP2B2 TMEM164 SFI1 RXRA FOXRED1 AHCYL2 STRA6 REC8 FN3K SRGAP2 CLCN4 GNMT NOXA1 DOCK2 HHIPL2 TTC36 SCUBE2 KIF26B TBC1D10A C1R C4A CHST2 KIAA1671 ZMYM3 NR3C2 ZNF658 COBL RDH16 PDE4A CYFIP2 SUSD4 C8G FMO5 GAMT RBPMS2 TANC2 CAPNS2 ACP3 ISG20 CA7 IVD STN1 DOCK10 EIF3E AHDC1 CRACR2B LTBP3 SRRM2 ATF7 NAT9 CPED1 CYTIP MITF FAM171A2 RNASEH2A MDC1 IQSEC1 SIRPB2 LDLRAD3 CDH3 GSTK1 PRKCE OXGR1 UNG FREM2 DENND4B TRUB1 RHOBTB2 L1CAM GABBR1 SCNN1D SLC46A2 CLCNKA PJA1 SMIM1 MYO15A DIPK1B CIRBP GAL3ST3 GNA14 TLCD2 CTSO GRIP1 ALDH16A1 TMEM171 ETV7 RAP1GAP2 POLQ TRAF5 GGA2 DACT2 ASTN1 RBFOX3 MTHFR KDM2A AK5 SOSTDC1 MCRIP2 UNC93B1 CLASP1 OXA1L FLYWCH1 TRIM25 NAPRT POMT1 DGCR2 TNS3 IRF1 NELL2 BTN2A2 SLC25A37 PCTP PDCD4 B3GALT5 MFN2 MB21D2 B4GALNT1 DCAF8 LRRC56 FANCL PALM3 PIGR TSPOAP1 CD2 CCL5 DVL1 CNTD1 CTIF ADAM11 SOX6 NYNRIN CAPN5 IRS1 GCNT1 MSH3 OSBPL3 RNF144A PHTF1 NHERF1 SMIM5 SHH CAGE1 TCTN2 PTX4 TMEM120B MTARC1 TUB CACNB2 NME6 GREM1 CBX6 SLC9A5 CD4 GGCT JAK3 PDE1C MTMR3 TET2 RFX5 TTF2 TRERF1 AFF1 ACSM4 MIOX NFIX AKT3 PER2 ACACB DPYSL2 CRYBG3 CEP131 ATP10B PTGER4 F11 SLFN11 RHBDL1 LMNTD2 TGIF2 SVBP PPP6R2 TRANK1 MROH1 SFXN2 MANBA CDH23 HEXIM2 IMPA2 ADGRL4 EIF2AK2 TRPM5 UNC13D ACKR4 ZMIZ1 NHERF2 CYP27A1 REPIN1 SLC2A4RG EPOR SYTL2 DYRK3 ARHGAP33 SLIT2 TMEM9 APBA2 PIGP KIF7 DIDO1 IFT140 RAB11FIP4 SLC2A6 ZNF672 MARCHF8 RAP1GAP PIR TXNDC16 SLAMF8 RPS6KA5 DNAH1 HOXD8 NUDT14 RARRES1 HPX CD99L2 ZBTB12 CADM1 SF3B1 NTHL1 KATNAL2 FBXL17 IFIT1 PAIP2B STARD8 TRIM65 VTCN1 DUSP9 NFATC3 DMXL2 PPDPF HOXB3 CCDC61 LRRC36 ARRB2 WDR64 FCSK DHFR CFB CTNND2 PROC DMRT2 PRKRA CFD ODAD1 PRDM16 APH1B RAPGEFL1 MBD6 HES4 ST6GAL1 SMARCA2 GRIA4 FCMR SOWAHD FARP2 SLC25A10 SLC9A7 HGD COL5A2 TRAIP SCUBE3 SHROOM3 SLC23A3 TIAM1 LRRC7 SLC4A3 SUN2 PCYT2 NFU1 PEX11G UQCC5 CCDC69 EMC10 TEK ELFN2 ANKRD24 ARHGEF10L NEURL1 B3GNT5 PTPN6 SUFU PRKCB ENOX1 TBC1D32 TSPAN7 NIF3L1 SUGP2 MSANTD2 KCNJ12 IFIT3 PLG SLC34A1 PDE6A PLPP4 PRODH2 TMPRSS2 TBC1D4 ARL6IP4 EFHD1 PKP4 SIPA1L1 FCHSD2 LTBP2 RNF43 RAPGEF3 ACSL5 IL11RA SRCIN1 HOXC6 NAGS MISP3 P2RX1 NUDT8 CPEB4 DACH1 GPR88 NPHP4 SIX5 VWA7 PIK3R6 CASQ2 BRD10 RGS6 BAIAP3 FANCA CX3CL1 NEK8 PFKM WNT5A FN3KRP ARHGEF6 KIAA1549L TUT4 SLC22A11 HCAR1 RBMS2 SMCO3 PCDH15 TCEA2 KLF15 CRTAM NOL4L NOSTRIN DLG3 INPP4B PLIN4 TUBGCP2 CBS ASB10 LMO2 PLXNB1 CORO1B ALDH2 CBR1 TFAP2B SATB2 PADI2 SERPINB9 SGCA SGSM1 CYYR1 ST8SIA4 TAP1 SLC12A3 IZUMO4 FAXDC2 SYNE3 DHX58 PHLDA1 PABPN1 MLXIPL ASPRV1 MAPKBP1 ATRN DNAH11 TAFA2 PLPPR1 FAM107A UCP2 STOX1 NAALADL1 DBN1 ARHGAP6 TFDP2 PTPN18 TSPO IL15 RENBP RRAGD ECHDC3 SEPTIN1 ANKRD33B PARP9 MX1 BAMBI NINL B3GALT4 VANGL2 SNRNP70 PRSS55 ODAD4 ARHGAP8 CFAP46 BCKDHB AFAP1L2 QPRT KIAA1614 KDM6B SLC15A2 MTHFD1 TRIP6 HOXB6 APBA1 SLFNL1 BNC2 RASGRP1 SCAPER BEND5 AMOT MUC15 SHMT1 ISCU PHACTR2 LPCAT4 PTPRO PAFAH1B3 PACC1 WNK4 FCRL4 PATZ1 DSPP DNAH9 ANAPC15 TAL1 ITPR2 KAT2B TBXAS1 HSD11B1L IQSEC2 EID1 PIK3R2 TYK2 GPRASP3 SLC25A42 RORC ADHFE1 HNF1B TENT4B DLC1 PCNT SESN3 RBM5 SLC25A12 TTC38 DTNB TRPM3 PROX1 DYNC2I2 PSD3 NQO2 ABI2 KCNA2 SAMD11 DAPK2 GRB7 NNT RANGRF MEAK7 HNF4G ITPRID2 PEX1 CLASP2 SUMF2 FREM1 UNKL FRAS1 CRADD ITM2A IL16 GATA2 KIT MTFR1L PARVG G0S2 ZCWPW1 WDR86 MAZ BST2 EPHX3 POU2F3 PPFIBP2 IFI44 TEP1 MBD5 NHEJ1 ITK NCOA3 INPPL1 ADAMTS14 CFAP126 BCHE FRS3 IQCB1 ABCA6 MSH6 FAM168A TOM1L2 VSIG1 ZSWIM1 DAPK1 CD5 ERAP1 FZD8 EPPK1 HSPA2 CCHCR1 ITGA8 DVL2 SETX PRKCQ CDC14B AVPR2 L3HYPDH SLC25A23 ADGRV1 GPD1 TIMD4 MPND HERC6 HS6ST2 HERC1 TSPAN9 JADE1 SCNN1B GPR153 CFAP74 ICAM1 FRY EXOC4 TOMM20 CFAP263 CAMKK2 ZNF395 TMEM63C RUNX1T1 SOX12 SH3TC2 DCAF7 ADH5 STAT2 WHRN PIK3CG PLTP VAMP2 ITGB7 SIGLEC1 ZER1 MAPT FLRT1 TP53BP1 NFIB FAM171A1 ROM1 TF NKD1 CNN2 RNF207 NCAM1 CXCL12 KCNJ15 OLFML1 SEMA4G CUL7 LANCL3 AVPR1A HOXA10 FLCN SLC7A4 COQ3 CEP250 MAP6D1 SOWAHA DGKA CDK5RAP2 SH3BP1 TNFRSF19 NUP214 PEG3 ABI3BP MACROD1 CDH7 NMNAT3 UMOD KCNQ1 PTPRD CADPS2 STXBP5L LRCH1 CHRNB4 AKAP5 MAGEH1 ARHGEF15 NUDT6 ABCG1 RALGAPA2 P2RX6 MRPL12 KYNU RPL27A ITIH1 MEIS2 DHRS13 LYPD6B FBXL7 SLAMF6 PTH1R GIGYF1 DIP2A ITIH5 ANKRD13D PARP10 CAPRIN2 NCKAP5L SGPP2 NEIL1 AURKB SHISAL2A COQ9 SVOPL GRTP1 MCTP1 BAZ1B ZC3H7B TBC1D5 PYGB KALRN CPZ ATP6V1C2 WDR72 GCGR ISYNA1 LRRC34 NT5C1A LZTS3 SREBF1 RPL13A SCRN2 FLRT2 STK11IP BATF2 UBXN11 CCDC187 S100A1 IVNS1ABP ANKRD11 TRIM66 MAP3K8 RGSL1 LMBR1L POU3F3 MFAP3L ELF5 ZEB1 TBX3 SPEG HHLA2 PCNX3 HLX LPIN3 DACT3 TBC1D2B PRICKLE1 SH3TC1 B3GAT3 ALG13 GSTZ1 FBP1 ATP12A CLPB ORC3 FUOM PODN SVIP EMX1 FGFRL1 CHRNA3 ARHGEF25 TMTC1 SRGAP3 ARHGEF2 FZD4 ROBO2 GCHFR CEP128 RGL1 PLPPR3 CD6 ARMCX1 TNRC18 CAPN6 KLHL31 RAB3IL1 IFIT2 LCA5 OAS1 HERC2 CX3CR1 PDLIM2 QDPR ALDH6A1 D2HGDH TPGS1 PRDM11 CNTNAP1 AASS PRR5L TMPRSS3 HOXC4 TSPYL4 EOGT EHD1 VEGFB FAM181B TPK1 ZEB2 MGST3 SPRN TMEM150A PRCP ACY1 MCOLN1 GCDH FPGS PPP2R5B ZBP1 RDH5 SFXN5 SLC30A10 THNSL2 PBX1 ALPK2 SLC12A1 PLCL2 WDR81 RPUSD1 EXD2 UNC93A GATA3 POLA1 KIF16B PLA2G6 OLFM1 CCL2 HAPLN3 NLRC3 PRUNE2 SALL3 ATP1B1 NUGGC KATNB1 TTC12 CISD1 LRBA IL33 FAT4 CCDC102A GULP1 POU2AF3 TBX6 AMDHD1 PWWP3B KANSL3 SELE SRD5A2 ANG SCNN1A BAIAP2L2 SLC34A3 CDS1 ATP2A3 ADGRB1 C2CD3 METTL25 TGFBR3 WFDC2 PFKFB4 MCF2L MAPK10 FNDC4 CFAP77 HOXD10 ARMCX4 RECK BCL9 BHLHE41 SAFB2 TNFAIP3 CUL9 SP140 TBC1D13 IGSF8 ZDHHC8 SLC4A9 EPB41L4B THAP3 GUCY2C SHLD2 TPCN2 TMEM52B ADRA1A IL2RB UGT8 ANGPT1 TST ETNK2 EXOC3L4 TRPM4 KCNJ13 CDAN1 MYO5C USP27X DHCR24 TOB1 A1CF CLIP4 NLRC5 RILPL2 MECOM EVI5L REPS2 SLC67A1 MLLT6 EDAR CLHC1 FOXP2 JCAD SLC25A48 NDRG3 AHSG MX2 CLDN10 FOXS1 APOBEC3B ODAD3 PPP1R1B CC2D2A TMEM143 EPB41L1 FYN ZNF185 ARMCX2 TMEM234 GOLIM4 JAML EFNB2 COL7A1 ERBB2 ASIC1 NEO1 KLHL5 KCNJ10 ARHGAP45 CRY2 AMIGO1 WWOX SCN2B LHX1 LDOC1 SOX5 ABCC1 ARF5 VPS13B GLB1L WDR7 SLC25A4 CD38 SLC22A8 SLC51B DZIP1L DGKK TRPM1 NOTUM AS3MT MYOM2 C1RL RANBP3L BAZ2B PPP1R3E NES FGD2 NUDT16L1 TBC1D24 APBB3 SEMA4D NPNT RGL3 CHDH IKZF1 ENOSF1 RAPGEF5 ISOC2 SLC25A29 MIDEAS FOXJ1 RASGRF2 PEX5 NCALD POC1A LIMS2 OBSL1 CDHR1 GSE1 MEP1B GRB14 SLC17A3 AIFM3 FHIP2B PLIN5 GLYCTK HDAC6 MPPED2 CAMK2G SLC12A5 KCNH6 IFI6 USP18 ADGRF5 CPN2 EZH1 TMEM151B COL4A4 TFAP2E CERK KMT2A BAHCC1 PYROXD2 RBL2 POLD2 FAT2 LSMEM2 IFT54 MMP15 HSD11B1 XRCC1 ZBTB4 KLHL13 SERPINA6 RCBTB1 HSD17B13 IRF3 OAS2 HPN CA5A CD247 MSRB2 DNASE1 ZBTB5 EWSR1 ZNF862 NDST1 FAM20A SH3RF3 TMEM150B TMEM213 INSRR VWF CASP1 RPL3L STK36 TRAF1 TBC1D10C SSBP2 SNRPN RARG HCFC1 FRMPD1 DYNC2H1 MAGIX CHN2 DRC3 ZSCAN2 TANC1 EPN3 CNTLN ENDOG MCRIP1 CCDC136 GM2A ZNF652 VWDE RHCG TMEM72 EMCN PLD4 CCDC88C ADAMTS16 SLC2A11 HEPACAM2 NLGN1 DMD TM7SF3 ELMOD3 SYBU TACC1 SSC5D WTIP BSND TMEM174 HDAC9 DPF3 FRRS1 CD40 HAVCR2 ESRRB SEMA6D BCAT2 PTGDS SPEN GLIS1 ALDH7A1 CSF1R FCGR1A AMER1 EHMT2 KDR PANK1 SNTB1 GRHPR PDE8B CXXC5 ITGAL QSOX2 HIF3A KANSL1L SLC6A6 LRP2BP IKZF3 ADRA2C CDKL1 TFR2 BDH1 HECTD4 OPLAH CDHR4 ST6GALNAC3 TRAPPC3 DDX60 CASZ1 GPRASP1 SMAD6 IGFALS MXD3 NEIL2 MAP3K1 SLC31A2 RPS20 ADM2 SHANK2 LPAR6 ACOT8 SLC26A1 ACAP1 MPP4 ZNF277 PRR12 TEF TICAM2 RFTN2 TSSK4 CCDC148 TMEM47 TMEM64 SPTBN2 NECTIN1 BLNK PTGES ASAP3 ASB13 PLEKHG2 ADAMTS6 PRDM1 MTR ZCCHC2 CALHM6 SUSD3 MCF2 TSPAN33 C1QB TSPAN5 NUMA1 ZNF618
Column: mmc11.xlsx-Tabelle1-Unnamed_2

Genes (732): DKK2 NCOA3 SLC10A2 RIMS2 SLC9A8 NHS PBLD BNC2 DPYD SRR SGK2 TEF MTUS1 PPP1R10 WDR72 FUT8 SHANK2 ALDH8A1 TPCN1 CHST11 ENPP3 SLC6A19 PAWR SLC1A1 NFIB ANAPC15 RBM5 DZIP1L SLC6A13 BRAF STARD5 NTN1 GLT1D1 SLC9A3 SLC13A3 INPP5B HERC3 HMGCR CUBN CHRM3 AOC1 NXPH1 CLIP4 SLC25A21 SLCO4C1 ACAD11 ECHDC2 TANC2 PDE4C PLA2G3 GSAP PAH MERTK STAT5B PHKB CDO1 MGAT3 MRO UBAC2 ARSG SLC6A15 PPARA ARSB GABRB3 ETV6 NUS1 NPAS3 DENND1A GCLC ESR1 CUX1 AKR1D1 DAO PPARGC1A DLG2 ADHFE1 GABBR1 FBXW11 NMRK1 SLC15A2 GLB1L SLC17A3 NT5C2 DCUN1D2 ABHD2 OSBPL8 PLEKHA5 PPIL6 PLXDC2 SNTB2 FOXP1 TINAG SNX29 ASPG APBB2 TPK1 GALNT14 FMO5 RORA SARDH GHR FAM163A TRDN GLB1 GNA14 CACUL1 C1QTNF3 EHMT1 PDE9A TRPS1 ISOC2 FLVCR2 HSPA12A MSS51 C8A DDC ACYP2 TRAP1 BCL6 JARID2 ACMSD PTH1R AHCYL2 PC NT5E SOS1 NAPSA GRAMD1B SLC16A12 ACSM3 SLCO1A2 MAF NR2F2 CA12 TRAPPC9 DMTN HNF4G WDR17 GATAD2A COL4A3 PPT2 SLC22A7 DNAJC13 PRDM5 FMO1 CLINT1 GLDC PDE11A KRIT1 ARFGEF2 BDH1 HYKK LCP1 TMC4 GPC4 RUFY3 CHD3 AADAT ABAT ZBTB7C WWC1 MLXIPL GALNT3 CYP24A1 TRABD2B TC2N CREB3L2 FNIP2 CSPP1 MYO6 MME TBC1D10A WDFY3 PATJ HPN PHYH SLC2A5 SLC28A1 RGL1 USF3 ALAS1 SLC16A9 DIS3L2 UNC5C CRADD PIP5K1B TNS1 SYN3 ACAT1 SVOPL HTT CARD10 WWOX SMURF2 CXXC5 CGNL1 SEC11A ZNF592 LRRK2 CBS PECR ITCH NGEF CCSER1 SLC9D1 PHF14 CLDN10 TRPC1 SLC35D2 BCR CNDP2 ESRP1 LAMA3 UNC13C MACROD2 ATP11A NFIA AGXT2 SLCO3A1 KIF20B SMYD3 PDZK1 VTI1A GPC5 HMGCS1 ADD3 SLC34A1 EPHA6 CFAP20 TESK2 SLC5A4 CMIP TLE4 IMMP2L MEP1B TENM3 SUSD6 ESRRG RFFL MAGI2 ATXN2 UTRN OSBPL3 SIL1 STAU2 SLC12A6 GALNT1 CNDP1 MYO15B OSBPL9 KIAA1217 GAB1 DOCK4 SLC22A5 NOX4 MPPED1 KLF12 ATP6V0A4 ZNF618 FHIT GIGYF2 KYNU ATAD2B PODN AR KCNC3 SLC6A6 UTP20 GK5 ACSM5 ERC2 EHHADH SETBP1 ARHGAP26 PAPSS2 NIPSNAP1 KL TMEM178A MCTP2 AKR1A1 ZMYM4 ASS1 PLCL1 WHRN PLEKHA7 MAPT PDE1A ATXN1 HACD2 MTSS1 IFT122 SUGCT PTPRK PREX2 ZC3H6 SHOC2 HOGA1 IVD CDHR2 ETV1 TNFAIP8 ARHGAP32 USP20 RLF POR SIK3 TPMT PRLR ACSS2 ACAD10 OSBP2 RAB27A RAB11FIP3 SLC23A1 FRRS1 ADAP2 NCOA7 ADAMTS6 PDSS1 GALNT18 ST8SIA1 MACROD1 LRP6 ARHGAP18 FTO LARP1B KIAA1191 CAMK4 PPP2R3A ADGRB3 WDR91 CYB5B CLYBL ENTPD5 GLIS1 FOXN3 B4GALT5 GSS SLC7A13 ADTRP CCDC141 CATSPER2 SPATS2L SIPA1L1 SND1 ZNF445 GNA12 TMEM106A SOX6 PTPRM CDH2 PPM1H SRPK1 PHF21A SLC6A20 MSRA PRKCZ GPR137B PTPRD SDC2 SCAMP2 THRB A1CF PDE6D ZNF385B KIDINS220 DDI2 ATP8B4 SLC5A8 SMG6 SLC16A2 TCN2 FBXO36 FEM1C ELP6 XPR1 GPCPD1 NEDD4L CPEB3 DENND3 TCEA3 FAR1 SLC7A7 GRIA3 FAM13C BCL11B R3HDML CHPT1 PANK1 CERS6 ACBD5 CIT LRP2 HNF1B MTOR MED14 AGPS ARHGAP15 FGGY NCAM2 GALNT11 SLC5A10 PPP1R16B PPP1R9A SLC25A13 CLCN3 NCEH1 XYLT1 UVSSA NXPE3 GPR108 RCOR1 IDUA DAB2 NKAIN1 B3GNT2 SLC27A2 LDLRAD4 MYH14 CSAD GNAI1 PPM1K ANKS1B GCNT1 ARHGEF38 ITPR2 TRIM7 AACS MTMR12 ANKIB1 ROR2 UGT8 TULP3 ENPP2 SLC6A18 KCNJ16 XPO7 ITGB8 USP34 CADM2 BTBD3 ABCD3 PXYLP1 FRAS1 SLC5A11 GAS2 LMLN COL19A1 FNDC3A ACOX2 ALG11 KCNMA1 PRKAG2 ATRNL1 PFKFB3 MACF1 CLIC5 QTMAN CSNK1G3 OXR1 HGD CHDH CLPX ROR1 UBE2R2 REPS2 ECE1 PLEKHA6 BCKDHB MCCC2 GPAT3 SNX8 DHTKD1 ASL TYW3 LYPLA1 NR1H4 RAB38 MAPK14 HERC4 SH3GL2 EIF4G3 TMEM64 HERPUD1 DPF3 SCOC MYLK IDO2 NDEL1 HLF STX16 NTN4 BCAS3 FAABTP NCOR1 COL4A4 PPP2R5A ABCC9 NECTIN3 INSR MYO5B STK32A NSD3 USP37 LACTB2 SLC38A3 VPS13A GTF2I CTH CHST3 BAZ2B PIK3C2G SNX6 ABCA4 FIGN PKHD1 PHACTR2 ITPR1 ADRA1A HAAO CBL SLC25A17 LPAR3 CPEB4 SORD PI4KA ACVR2B CTNNBIP1 DGKH SLC39A8 RNF24 WWP1 SLC7A8 KANSL1L PRICKLE1 ALPL SLC60A2 DHDDS MGAM TIMP3 MAML2 ZNF444 IQGAP2 DNAJC6 VDR AGTR1 STXBP6 GKAP1 OSBPL1A GCLM PAIP2 SCPEP1 AGMO R3HDM1 NBAS FOXO3 VEPH1 NACC2 ASPA MLLT3 SFXN5 KYAT3 DCUN1D3 OXCT1 CSF1R AUTS2 NFYC RBM47 PCDH7 LGR4 ABCD4 VWA8 EPN1 TRIM24 SLC17A1 CFLAR CTDSPL DCAF8 ARHGAP24 SNTA1 PPM1L SLC3A1 ARHGAP42 P3H2 PTPRA BMP4 PKP4 RDH16 UACA CROT SLC67A1 SYNE2 MAT2A FAM13A SLC22A23 CDYL2 PDE8A STX2 HABP2 EPB41L3 ANO3 CPQ PCYT2 ADAMTS15 TMEM178B GFRA1 SLC16A14 SLC12A8 ENTPD4 GPHN SLC35F1 HNF4A LYRM4 ZBTB20 LRBA SUCLG2 B3GAT2 MAP2K6 TNFRSF21 DCAF6 ZBTB44 TBXAS1 FBXL13 ABLIM1 SATB2 GPM6A ANGPT1 MPV17L LIPA RUNX1T1 FBP1 SLC39A11 NALCN CAMTA1 FUT9 RENBP TMEM116 BRI3 ERI2 PLCB1 SLC25A42 CCDC6 CD27 HECTD1 DMGDH DYNC2H1 ACOX1 SLC43A2 SECISBP2L ETV5 ZC3H12C SIRT3 EPB41 BCAT1 TBC1D5 PHTF2 SLC4A4 EVL PRR5 BHMT2 MFSD2A AASS PRODH2 DNAH7 LIMA1 ZHX3 LPGAT1 MIOX PTN ME1 IGF2R SYPL2 PDZRN3 IDH1 COL23A1 DGKD CTNNA2 PPP2R5E HSD17B2 RBFOX2 AGFG2 FRMD4B SLC33A1 TFPI2 PPM1E SCRN3 GPAM PCCA GATM MPPED2 DPP4 GPD2 TTC6 SLC39A14 PALLD STXBP5L PDE4D ZNF652 SLC22A14 AOAH MYO5A DOCK9 SLC5A2 CRYL1 PTPN3 YEATS2 GPATCH8 FGF1 MPP7 COL27A1 PTER KCNK5 PDGFC ANKRD13C FCHSD2 SLC5A12 PHYHIPL ZNF697 RHOBTB1 GBF1 MOB3B KSR2 LDLRAD3 SUFU TOX BCKDHA TMIGD1 SLC16A10 GREB1L UPP2 FTCD NDRG1
Column: mmc11.xlsx-Tabelle1-Unnamed_3

Genes (533): PLEKHA5 RAB6A SF3B3 LPP TXNRD1 PPM1G TRIO ADAMTS1 SIK2 MDN1 RIOK3 CMTM4 MYO5B UBE2K MLKL EXOC6B GNA13 CDH1 TRIM33 NEDD4 CXCL2 MAN1A2 KIAA1217 MAP2K3 KCMF1 TAF1D ZNF7 PLIN2 GPAT3 SLC5A1 FERMT2 PRKCA PXDC1 RBMS1 YPEL5 SLC6A18 NAALADL2 MET TMEM108 CHD9 SRXN1 BTAF1 SGMS2 SYNCRIP YBX3 SEC24D ABTB2 AGO3 PAM FEM1C DOT1L B4GALNT3 BAZ1A PLAUR KTN1 RAB3GAP2 SATB2 PTK2B NRG1 MAP2K1 MAML2 TACC2 ABCC2 SCARB2 XPO6 COL18A1 ZBTB16 TPM1 CYTH1 MYOF RUNX1 ITGA3 TSC22D2 ZBTB38 ERRFI1 SMOX IGSF11 MBNL2 YAP1 ZFC3H1 KDM5C USP31 DIP2C SLC26A8 NUP98 RAB11FIP5 LAMA5 JAK1 SPRED1 CEP170 RAB10 PAQR5 DLG1 CDC73 SLC39A14 TSPAN5 CRYBG3 AKAP9 E2F3 CDCP1 CDK6 BTBD9 SRPK1 DAPK1 ABCC5 MSN BCL2L1 GCLM PTPRM CHRM3 TNS3 PLEKHM3 ITGAV MACF1 WNK1 ARG2 CPEB1 PPP1R12A FNBP1 PPP2R2A RALGPS1 PISD TJP2 CDV3 ROR2 EIF4E PARD3 USP9X ROCK2 SH2D4B FRMD4B SORBS1 MAPKAPK2 SAT1 NFE2L2 AP4S1 DYNC1H1 CCNL1 AFF4 ARL15 ASCC3 STX3 WTAP SPTAN1 UBE2G1 AGL ANKFY1 RUSC2 IGF2BP2 SFMBT1 LNPEP CRYBG2 YWHAE PAFAH1B1 ESYT2 GSK3B ZDHHC14 MCTP2 UBAP1 NEDD4L STAT3 SLC5A10 CCNY CRK DOCK5 CHD1 ASXL1 RIOX2 DSTN UAP1 TSHZ1 DGKH SMG1 RPTOR CHMP4C RC3H1 FUBP1 A4GALT CERS6 ENAH HIVEP2 NGEF CYSTM1 CLTC ACTN1 FBXO11 CTNND1 MAN1A1 ERN1 VPS37B CPE CFDP1 RLIM THSD7A SSH2 HTT KDM5B SH3TC2 DAB1 EPS8 SPTLC2 KLF6 NMT2 XPO1 SLCO2A1 IQGAP1 CHSY3 MIB1 INO80 PAK2 SERPINE1 MAP4 SND1 LUC7L TGM2 ZC3H15 HIVEP1 CD2AP VCL CHST11 GAK ABHD5 PTPRJ ADK DGKD CDA MNAT1 TSPAN14 B4GALT5 PSAP GSR ACTR2 TEAD4 STEAP2 SON NHSL1 NCKAP1 SQSTM1 SLC1A4 CNBD2 TIPARP TPP2 CCNT1 RAPGEF4 ANO6 SENP5 HNRNPL TINAGL1 PTPN12 AIG1 DESI2 GDF15 ABI1 CDKN1A CFAP69 SPTBN1 MAN2A1 FGFR2 BDP1 RASA2 DNAJC5 NR6A1 PLEKHA2 ATF6 IFRD1 ANKRD33B SVIL SIK1 IL7 TUFT1 NCS1 HS2ST1 LRRFIP2 FMNL2 ITGB1 HSPBAP1 ANXA4 TET3 DST CLIC4 HSD17B12 NRAS MRO ASTN2 NPEPPS PRRC2C HSD17B2 BABAM2 PRUNE1 RAI1 DLG5 ZCCHC7 FLNB C2CD2 DIP2B UBTD1 TKT GBE1 PTPN23 COMT GSTA1 UTRN TEAD1 MLXIP RAB31 FAM133B RAB2A KIF2A ZC3H7A MBD2 KRT20 WAPL PTGES3 KIF1B CLASP1 KIAA1549 SRSF2 ZFYVE9 MTHFD1L RALGAPA1 ARHGAP21 LTN1 UCK2 FGD6 TAF15 FGFR1 PHIP CX3CR1 HERC2 ATP2B1 PLSCR1 TCF20 SHTN1 CGNL1 PHLDB2 FAM13B PIP5K1A PLAA MYH9 ITGB6 LNX2 HSPA4 RCOR1 PEAK1 NAA15 ELL KLF13 BRD2 NDFIP2 FAM120A RASAL2 ACSL5 SLCO3A1 FOSL1 ERC1 RBPMS SBNO2 GCLC CTSB TMCC3 TRA2B SEMA4D AFDN SEMA3C MAP3K5 MDM2 PSMD11 YPEL2 ATP9B DLGAP4 GNB1 CAMK2B CARMIL1 ABI2 EEPD1 NAV2 STK3 RBBP8 FMN1 NECTIN1 KPNA1 WWTR1 LGMN RAP1GDS1 GSAP AP2B1 PLOD2 UGDH GLIS3 WDR43 LUZP1 MAP4K4 PBX3 PPP4R1 BMP6 ATP6V1B2 ABLIM1 THRAP3 LONRF3 NT5E APP SPECC1 IQSEC1 EPS8L2 SHB MED15 SH3D19 PIEZO1 KDM6B MCU IKBKG BCAT1 ACVR1 AATF NOTCH2 ASAP1 AMBRA1 FNDC3A USP47 NTN1 SLC44A1 SLC9A2 NFAT5 GLUD1 RTN4 RRBP1 UBXN4 REPS1 NUFIP2 PLCL2 PCBP3 GAB2 RHBDD1 CCSER1 PACS2 RNF19B PHRF1 HERC3 WASF2 REEP3 PTPN9 UBE2N CEP85 AGAP1 NBEAL1 SNTB2 CHKA DIAPH1 PSTPIP2 ACAT2 SPINT2 RIMS2 DCLK2 PTK2 MAPK14 FBXO30 CACHD1 VPS13D AFAP1L2 GRAMD1B ARID5B PLCXD2 UBE2D2 TOR1AIP1 SHOC2 MARK3 PRRG4 SELENBP1 SERTAD2 UBE2E2 MAST2 RAPGEF1 RALA TOMM70 FAM111A PLAU LARGE1 BTBD2 CAB39 PSMD14 EIF4G1 COL27A1 ARIH1 MALRD1 SMAD3 ZFP64 SYNE2 SLC12A8 ATG7 POR PLCD3 CADM1 VTCN1 MYO1D ANXA2 MAST4 CTNNA1 CHD7 ABHD2 JMJD1C NCKAP5 ELL2 ABL2 PTGFRN SGMS1 PLEKHG3 MCMBP AFF1 TRIM24 MYO1E HUWE1 CORO1C NDRG1 IL34 PDS5A NQO1 ATP6V1H OSMR XRN2 ABL1 CSNK1D RELL1 SLC20A1 NSD2 MFHAS1 NGF PSMD1 REV3L ATP13A3 ARF4 MYC KIF5B TPD52
Column: mmc11.xlsx-Tabelle1-Unnamed_4

Genes (381): TMEM132D SLC20A1 PLK2 ROCK2 GCLC MAP2K3 HSPA5 BACH1 FBXW11 FCHO2 MYO5A PP2D1 BTBD9 WAC EIF5B NUCLEOLIN KDELR2 CEBPB CCNT1 MYC EP400 WWTR1 GLIS3 LSMEM1 JAK1 ZFP36 LTN1 KPNA1 TPR HSF2 SUCO ZC3H7A UBC PLOD2 RMND5A MEMO1 MAPK14 CYTH1 KMT2C TRAK2 MEF2A PTPRM UBAP1 RAB1A SUMO1 ERC1 EIF4E ADRB2 CNKSR3 ERBIN RAB6A CDV3 HIVEP2 BTBD10 ABL1 CCSER1 SEC63 RBMS1 RND3 F3 GDF15 ELL ZC3H15 TRIM25 LMTK2 LARP4 WTAP PLK3 LRP6 TEX14 SAT1 ANKRD33B UBQLN1 ABTB2 RASA2 SLC10A1 HSP90AA1 PPP6R3 BRD2 PPP1R12A MAP4 SPTBN1 DSTN NUP98 TIPARP CACUL1 GLUD1 ANKRD17 MYO7A SMU1 EIF4A1 FNDC3A NUFIP2 CCNL1 EPS8 HNRNPL PTPN12 EZR LCORL KIF24 NMBR FBXO34 RRBP1 CTNNA1 FAM133B RCAN1 PRRG4 HERC3 NLRP4 ZFAND5 TRIO SENP2 HSPA8 EPC1 SMG7 FOS SQSTM1 SAMD8 XRN2 REPS1 UBXN4 SON ST13 ARID4B LRRFIP2 BAG3 PELI2 MACF1 UBE2G1 COBLL1 OSGIN1 ARF4 BCLAF1 SERTAD2 ACO2 HMOX1 KDM6A ZNRF2 SLC16A10 PSMD13 GADD45G LONRF3 MRPS6 LRRC4C NFIL3 PPP2R2A SGK1 TRA2B PTK2B DUSP5 ZBTB11 MCTP2 KDM5B GADD45A NDEL1 CYSTM1 KLF9 GRAMD1B BAZ2B PRDX1 PSMD1 PHLPP1 SRPK1 GNA13 SIRT1 DNAJB1 CHRM3 CEP68 CHKA GBE1 NDFIP2 FBXO30 YPEL5 ATP2A2 MYO1E FUS BRIP1 RSBN1 MED13 BTBD2 MSN ADK ATF3 DIAPH1 ATP13A3 PPP3CA SRSF11 PSME4 WWP1 RBM39 ARHGAP10 CRYAB AGPS CORO1C FLNB UBE2H WDR43 ITGB1 NFE2L2 PCK1 CSNK1D MAGI3 ATF6 DMXL1 KRT8 CLCN3 TSC22D2 USP9X ATP6V1C1 TEAD1 HSPB1 PAPOLA MAST4 CDH1 FOXJ3 NRIP1 SWT1 EIF2AK3 SPAG9 SUPT6H LUZP1 CCNG2 MYO5B SRXN1 KRT20 UBB ADAMTS1 JUNB ABL2 ID3 PPP1R15A BTG2 RAB5A SIK1 PDLIM5 STAT3 DUSP1 VCL FOSB GABARAPL1 ZFAND2A HDLBP SGMS2 RBPMS MAPKAPK2 SFN TET3 CX3CR1 DNAJC5 VPS13A CDR2 PSMD11 PCDH17 SSH2 DNAJB9 FTL PPM1B ANKRD28 RASAL2 ABHD2 RNF19A TRIM24 RAB10 CSNK1G3 ATP2B1 PIAS1 TJP2 ERN1 POLG2 OSER1 RC3H1 CDAN1 LMO7 TAX1BP1 SEMA6A SLC5A8 LUC7L3 RCOR1 KDM6B RSRC2 DNAJB6 DNAJB4 EIF5 PTCH1 ANO6 TOR1AIP1 SEC24A ACTL6A SKIL TXNRD1 MDM2 TPP2 FEM1C KIF13B ASCC3 ATF2 LONRF1 BTAF1 RIOK3 EIF2S2 IMPACT TOB2 HSP90AB1 SLC26A8 JARID2 CLIC4 PHLDA1 TPD52 EVI5 CTNND1 CLTC AKAP9 DESI2 HSPH1 KIF1B SHOC2 JUN HUWE1 ITGAV RAF1 AP1G1 FERMT2 SMG1 ARID4A BTG1 CERS6 ALKBH5 DEDD2 KDM5C DOT1L MIB1 TSPAN5 IER2 KIF5B UAP1 UGDH VAPA RSF1 GCLM MYH9 RTN4 HSPA4 DYRK1A KLF6 MDN1 PRPF40A CDKN1A SPTLC2 MTMR3 CMTM4 DGKH CHUK CLK1 ATP11B GRIK3 NUMB JMJD1C NIM1K SLC12A8 VCP PUM1 ZNF654 PAFAH1B1 AZIN1 KLF4 PEAK1 MBNL2 NFAT5 MAPK8 UBR3 TRIP12 PRRC2C ACTN4 PIK3CA LMBRD1 IFRD1 TDP2 STAM2 YTHDF2 CATSPERE SEC62
Column: mmc11.xlsx-Tabelle1-Unnamed_5

Genes (613): COBLL1 BCL10 EVA1B LPGAT1 RANGAP1 NHSL1 BAG5 PABPC4 SPSB1 CUL7 NIFK UBE2H RHEB ZCCHC2 YPEL5 BDH1 SLC12A1 SDCBP BAZ1A PPP1CB LIF SUFU FMO5 AEN FBXO40 KLHDC7A POMT1 NARF STEAP3 FKBP10 NR1H4 TES NCOA4 TOR1AIP2 PLIN2 RANBP3L EIF2S2 ADAMTS15 B3GNT3 ANGPTL4 MMP15 HKDC1 LRRC61 RAB11FIP3 DEPDC7 SH3BP2 LGALS3 PMP22 KLF6 PFDN2 UBAP1 PLOD3 ABHD14B SPINT1 NPR1 SRGN IL10RB IFRD2 PSME4 MAP4K4 PARP9 DNAH17 CXCL12 KCNK1 TNFAIP1 RHOBTB1 IFIT1 IDO2 CLDN8 MGST3 MTHFD2 TMEM139 G6PD GADD45B LSR LRRC59 PTPN13 ENDOD1 KLC1 ITGA5 FAT4 SRM GFOD2 CPEB3 DERL2 WNK1 ADAM12 TRIM27 TDG PPP1R13L ACY1 COQ10B LHX1 ATRN F11R GFPT2 LMAN2 RNF39 ACTR3 DPF3 HS6ST2 KAT2B CYFIP2 PLAUR NHEJ1 TTF2 AMER1 FBXO32 HDAC6 TEAD4 CLDN1 CD109 IMPA1 NTMT1 ADAMTS1 KLF5 ANKRD24 GNL3 ARPC5 REEP4 EGFL6 PSMB8 IMPDH2 SLC39A14 HNF4G PERP ATL3 NEK6 FOXO3 ANXA2 TMEM72 TMEM43 PGS1 VASP TUBA4A IKBIP IRAK2 DNAJC1 MAZ FOXO4 HMOX1 HYKK TRAF4 IRF9 RRP12 SBNO2 PPP2R3A EMX1 LAMC1 C1RL ARL4D ZNF395 NCOA7 UBE2B ADAMTS16 TNFRSF21 CHFR ASB13 RND3 NR3C2 CCDC120 MAP7D1 RDX EIF3J SERTAD1 UBE2Z ABCG1 PPP4C STRA6 CHMP4B S100A10 AP2M1 MPV17L IQGAP1 EHD3 WTAP HDAC7 FOXJ1 KLHL17 LPAR2 MACROD1 MBD2 IVD ARFGAP1 PDCD6 PTP4A2 B3GNT7 KCNJ15 TFE3 ENTPD5 MLXIP OSMR PFKFB4 CCDC86 SRCIN1 PROCR SSBP1 SEC24D ALDOA NOB1 RAPGEFL1 TSPYL2 ACSS2 MAP3K8 CRYBG3 C1R AGFG1 EFNA4 CLIC4 RNF144A HIF1A NKD2 TSPAN13 SLC43A2 CFTR B4GALT3 CLDN19 SLC29A1 BAHCC1 NPR3 IL4R CLU LRRC56 EFHD2 GTPBP4 TEP1 SLC26A6 SQSTM1 VEPH1 PTGR2 PPP2R2A AMOT SAMD4A FTCD APBA3 TAP1 PTGES3 GCNT1 FOSL2 TMEM106A ANXA13 CC2D2A ARHGEF40 XBP1 ACOT11 CCDC85B DACT2 WDR75 GLUD1 SEMA4G CCDC59 CEBPB LRP2BP ZNF217 HOGA1 RIMKLA KANK4 FLRT1 MB21D2 SLC38A2 ZFYVE27 NPC1 PANK1 PTPN12 MFHAS1 TPCN1 GABPB1 RBBP8 SAP30 TTPA TMIGD1 POLR3H MMP8 INHBB ZFAND5 ETS2 FMNL2 ALPL CCDC90B ORMDL1 WHRN CKAP4 PPME1 AAGAB CRY2 ADAMTSL4 IRF7 SLC4A1 CDKL1 COTL1 CAND2 TM7SF3 ADAMTS6 PLEKHG6 SHC1 ARHGEF15 D2HGDH SIX4 COQ3 TMEM207 NREP HSPB8 BIRC3 SERINC2 TGIF1 PLEKHM2 HSD11B2 DOCK8 WDR7 EIF4EBP1 HAO2 POLR3D FN3K TAX1BP3 LY6E GADD45A TFAP2B HEATR1 EFNA1 RAB5A DUSP9 MICALL2 CTNND2 MSH3 DDHD1 RBPMS ARF6 CUTC KYNU PHF21A PRR15 SLC4A9 MPZL2 SH3PXD2B PPP3R1 LAMC2 SLC6A6 DDX47 SPON2 EVA1C SLC7A8 HMGA1 LYPD6 CDC34 RHOB PPP1R1B LRP8 YOD1 FBXL17 EIF5B PYGL RAB35 RHOD BLNK ZSWIM4 ELL FREM1 NAA15 PTPRU STARD8 SGCB CD44 TMEM171 RAC1 NFYC ZNF598 PXDC1 PTP4A1 GTF2F2 NFIL3 OSER1 CYSTM1 PYCR1 LIMK1 MCL1 KCTD7 HSPBAP1 TJP2 NMNAT3 OPLAH USP43 NT5C3B CTDP1 C3 PDLIM2 PBLD PFKM SPP1 USP31 SMNDC1 STX5 MARCKS SLC35F6 PATL1 PPAN NFKBIA ACAD10 RCN1 FREM2 SDCBP2 PDCD10 RNPS1 ELL2 MIDN CPEB4 MPND TSLIG1 TNFRSF1A TMEM82 PHC2 DPY19L1 BACE1 CX3CR1 FRAS1 TMEM213 RAB11FIP4 NPM3 ST7 EHD1 CEBPD LMBR1L BHLHE41 CMBL NOC4L SOSTDC1 CLPB HPGD S100A8 TIMP1 MORN4 PPIC YBX3 BAIAP2L1 TBK1 GPRASP2 YWHAH HAAO GRHPR TRIM16 XPNPEP2 SFXN2 WDR26 FNDC4 TRIB3 MAPK10 PAK2 HSPB1 SLC9A3 TTC9C TTC39A LIMK2 PAPPA PSMB10 HSD17B7 ICAM1 SH3TC1 IQCB1 HAUS2 CSRNP3 KATNBL1 UTP6 KLHL3 FBLIM1 FRMD4B NUTF2 IRF3 RRBP1 FGF9 SNRPD1 DDX27 EXT1 PXDN KCNJ10 GDPGP1 CACHD1 SAT1 SERPINE1 METRNL AKAP12 ARHGDIA KRT8 PPP1R15A OLFML3 PARP14 MARK3 TBC1D13 CP ASPRV1 SOCS3 GJA1 SLC34A3 NUP50 ADAMTS4 PIK3CB EIF4A1 PTPN1 CD38 IGFALS TNFRSF19 NUDT13 RELL1 TUBB6 SNTB1 CTTN HERC1 SMIM5 MAFF ZPR1 MSH6 CCND1 FURIN AFAP1L1 CXADR NOP58 BCL3 THRB SCPEP1 PMM1 EIF4A3 PHF1 APOLD1 IFNGR1 FAAH GSE1 C1S PPA1 RHOU ANGPT1 RCC1 BBS1 TBXAS1 CFL1 TBC1D24 TXNRD1 TBC1D4 GLIS1 ARHGAP24 KNG1 C1QA PPM1G TRIO KRT18 UNC93B1 GHR PCYOX1 IFT172 CLDN7 WBP1L STK40 DDX21 NABP1 CD163 FHOD3 RNF126 RHOQ TSPO GP2 UBE2D2 LRRFIP2 SNX30 SPIDR CDK7 BTG3 MED15 GATAD2A SIAH2 LRBA GPRC5A TNFAIP3 COLGALT1 UNC93A C1QTNF7 GRB7 FAM168A CLASP2 EOGT ABL2 RGS14 PCYT2 COL4A6 IFRD1 ISOC2 MMD TANC2 SCRN2 EPHA1 RAP1GAP SEMA6D INPP4B TMEM150A STAT3 AGO2 ADM RAP1B ATF4 SLC16A5 ARHGEF5 ABCA2 PTP4A3 FEM1C CDKN1A IFNGR2 NAP1L3 ACBD4 NT5DC3 NAT9 ACADM THAP3 IL1R1 NUMA1 BCKDHB RHOC GLYCTK
Column: mmc13.xlsx-Tabelle1-Venn_diagramm_IRI_datasets_mice_pig_human

Paper: PMC13769472 (part 2 of 4)
